Source: Rummagene, which extracts columns of genes from supplementary tables. Genes are given as human symbols even where the study used another organism, and not in the table's order.

Genes (11): RPS17 FAU RPS15 RPS29 RPS23 PSMD1 RPS16 HTR1E RPS18 RPS25 RPS24
Column: 41467_2024_54909_MOESM4_ESM.xlsx-Table_S2-Unnamed_1

Paper: PMC11621575
